Paper: PMC11491019
Gene lists read by software from the paper's tables and supplementary files (Rummagene). Names were converted to human gene symbols, whatever the organism studied; row order is not kept.

Column: 40246_2024_Article_685.nxml-Table_1-Gene
Genes (42): SMURF2, MMP7, RAC2, CCDC88A, VOPP1, GAPDH, BTK, F2, IL6, CD68, P2RX4, CYTH4, FUCA2, IL17A, MMP2, TNF, SLC2A1, CRP, ITGAM, NICOL1, LCK, FGG, TIMP1, PLEK, ARID3A, TAC1, FADD, MS4A1, ITGAL, BIN2, ADAMTS7, SERPINA1, MUC4, TRPV1, NLRP3, PLG, C5AR1, SLC7A7, VAMP8, F5, TPST2, CMTM7

Column: 40246_2024_Article_685.nxml-Table_1-ENSEMBL_ID
Genes (44): P2RX4, IL17A, ARID3A, GAPDH, SLC7A7, FADD, CMTM7, TPST2, ITGAM, ACTN2, IL1B, LCK, RAC2, F5, ITGAL, PLG, NLRP3, BTK, CCDC88A, BIN2, MMP7, MUC4, PLEK, CRP, ADAMTS7, CD68, TAC1, SMURF2, FUCA2, TGFB1, VOPP1, TRPV1, TIMP1, F2, IL19, IL6, C5AR1, MS4A1, VAMP8, NICOL1, CYTH4, MMP2, FGG, TNF
